Paper: PMC12133674
Source: Rummagene, which extracts columns of genes from supplementary tables. Genes are given as human symbols even where the study used another organism, and not in the table's order.

Column: 10162_2025_Article_987.nxml-Table_1-Gene
Genes (24): TMC1, CDH23, MYH9, PTPRQ, TMPRSS3, ACTG1, MITF, OPA1, ACTB, SMPX, LARS2, TUBB4B, EDNRB, SOX10, PAX3, ADGRV1, COCH, WFS1, GJB2, GJB6, CLRN1, OTOF, PCDH15, TPRN

Column: 10162_2025_987_MOESM1_ESM.docx-0-Gene
Genes (73): EDNRB, OPA1, LHFPL5, MYO7A, GJB6, P2RX2, TFAP2A, CLDN14, COL11A1, TECTA, TMC1, OTOG, NLRP3, CLRN1, PTPN11, CDH7, PAX3, ACTG1, SOX10, GJB2, EYA4, POLR1D, COL4A3, POU3F4, COCH, USH2A, KITLG, MYH14, WFS1, MYH9, ACTB, DIAPH1, SCN7A, SIX1, PCDH15, TUBB4B, USH1C, COL4A5, RRM2B, TMPRSS3, MYO3A, OTOF, OSBPL2, SLC17A8, SLC26A4, ALMS1, PRPS1, EYA1, LARS2, PTPRQ, TRIOBP, ILDR1, MARVELD2, TJP2, TBC1D24, KCNQ4, FDXR, ATP1A3, COL11A2, CDH23, MYO6, KARS1, POU4F3, MYO15A, ADGRV1, SMPX, COL2A1, MITF, KCNE1, LOXHD1, NF2, TMIE, TPRN
